Paper: PMC12408768
Gene lists read by software from the paper's tables and supplementary files (Rummagene). Names were converted to human gene symbols, whatever the organism studied; row order is not kept.

Column: 12015_2025_Article_10948.nxml-Table_1-Gene
Genes (6): MT-ATP8, MT-ND2, MT-CO1, SDHA, MT-CO2, MT-CYB
